Paper: PMC11976867 (part 1 of 2)
Source: Rummagene, which extracts columns of genes from supplementary tables. Genes are given as human symbols even where the study used another organism, and not in the table's order.

Column: pr4c00931_si_003.xlsx-S2H_LFQ_Centromeres_Telomeres-Unnamed_0
Genes (2286): AAAS, AAK1, AATF, ABCB10, ABCB7, ABCD1, ABCD3, ABCE1, ABCF1, ABCF2, ABCF3, ABHD14B, ACACA, ACACB, ACAD9, ACAT1, ACBD3, ACD, ACIN1, ACLY, ACO2, ACOT7, ACOT9, ACSF3, ACSL3, ACTA1, ACTB, ACTL6A, ACTN4, ACTR1A, ACTR2, ADAR, ADARB2, ADD1, ADNP, ADSL, AFAP1, AFF1, AFF4, AFG3L2, AGFG1, AGO2, AGO3, AGPS, AHCTF1, AHCY, AHCYL1, AHNAK, AHNAK2, AHSA1, AIFM1, AIMP1, AIMP2, AK1, AK2, AKAP1, AKAP12, AKAP13, AKAP17A, AKAP8, AKAP8L, ALAS1, ALDH18A1, ALDH1B1, ALDOA, ALDOC, ALG5, ALYREF, ANAPC1, ANKHD1, ANKRD11, ANKRD17, ANKRD28, ANKZF1, ANLN, ANP32B, ANP32E, ANXA1, ANXA2, ANXA5, ANXA6, AP1M1, AP2A1, AP2A2, AP2B1, AP2M1, AP3B1, AP3D1, AP3M1, AP3S1, APC, APEX1, API5, APRT, AQR, ARAF, ARCN1, ARF1, ARF4, ARHGDIA, ARHGEF1, ARHGEF16, ARHGEF2, ARID1B, ARID2, ARID4B, ARL1, ARL2, ARL6IP5, ARL8A, ARL8B, ARMCX2, ARPC1B, ASCC1, ASCC2, ASCC3, ASF1B, ASH1L, ASPM, ASS1, ATAD1, ATAD2, ATAD3A, ATAD3B, ATAD5, ATF7, ATIC, ATL2, ATL3, ATN1, ATP1A1, ATP2A2, ATP2B1, ATP5F1A, ATP5F1B, ATP5F1C, ATP5F1D, ATP5MF, ATP5MG, ATP5MK, ATP5PB, ATP5PD, ATP5PF, ATP5PO, ATP6V1A, ATP6V1B2, ATP6V1H, ATRX, ATXN10, ATXN2, ATXN2L, AUP1, AURKA, AURKB, B2M, BABAM1, BAG2, BAG3, BANF1, BASP1, BAZ1A, BAZ1B, BAZ2A, BAZ2B, BBX, BCAP31, BCAS2, BCCIP, BCKDHA, BCKDK, BCL9L, BCLAF1, BCOR, BCORL1, BIRC2, BIRC5, BIRC6, BLM, BLVRA, BMP2K, BMS1, BOD1L1, BOP1, BPTF, BRCA1, BRCA2, BRD2, BRD3, BRD4, BRD7, BRD9, BRIP1, BRIX1, BRWD1, BSG, BST2, BTAF1, BTF3, BUB1, BUB1B, BUB3, BUD13, BUD23, BUD31, BYSL, C11orf98, C12orf43, C1QBP, C1orf35, CACTIN, CACUL1, CACYBP, CAD, CALD1, CALR, CALU, CAMK2G, CAMSAP1, CAND1, CANX, CAP1, CAPN1, CAPRIN1, CAPZA1, CAPZA2, CAPZB, CASC3, CAST, CBR1, CBS, CBX3, CBX4, CBX5, CBX8, CC2D1A, CCAR1, CCAR2, CCDC102A, CCDC12, CCDC124, CCDC137, CCDC47, CCDC59, CCDC71L, CCDC86, CCNB1, CCNL1, CCNL2, CCNT1, CCT2, CCT3, CCT4, CCT5, CCT6A, CCT7, CCT8, CD2BP2, CD44, CDC123, CDC16, CDC20, CDC27, CDC37, CDC40, CDC42, CDC42BPA, CDC5L, CDC6, CDC73, CDCA2, CDCA5, CDCA7L, CDCA8, CDK1, CDK11B, CDK12, CDK13, CDK2, CDK5, CDK5RAP1, CDK6, CDKN2AIP, CDS2, CDV3, CDYL, CEBPZ, CELF1, CENPC, CENPT, CENPU, CEP152, CEP350, CEP55, CEP85, CERS2, CETN2, CFAP20, CFDP1, CFL1, CGAS, CHAF1A, CHAMP1, CHCHD2, CHCHD3, CHD1, CHD2, CHD3, CHD4, CHD6, CHD7, CHD8, CHD9, CHERP, CHLSN, CHMP4B, CHMP5, CHORDC1, CHTF18, CHTF8, CHTOP, CIAO2B, CIAPIN1, CIRBP, CIZ1, CKAP2, CKAP4, CKAP5, CKB, CLASP1, CLASP2, CLASRP, CLIC1, CLINT1, CLNS1A, CLPB, CLPTM1, CLPTM1L, CLPX, CLSPN, CLTA, CLTC, CLU, CLUH, CMPK1, CMTR1, CNN2, CNOT1, CNOT12, CNOT2, CNOT7, CNP, CNPY2, COA4, COBL, COIL, COLGALT1, COMMD4, COPA, COPB1, COPB2, COPE, COPG1, COPG2, COPS4, COPZ1, CORO1B, CORO1C, CORO7, COTL1, COX20, COX4I1, COX5A, COX5B, CPA4, CPNE1, CPS1, CPSF1, CPSF2, CPSF3, CPSF4, CPSF6, CPSF7, CPT1A, CRNKL1, CRYZ, CS, CSDE1, CSE1L, CSNK1A1, CSNK1E, CSNK2A1, CSNK2A2, CSNK2B, CSTF2, CTBP2, CTCF, CTNNA1, CTNND1, CTPS1, CTPS2, CTR9, CTTN, CUL4A, CUX1, CWC15, CWC22, CWC27, CYB5B, CYB5R3, CYC1, CYFIP2, CYLD, DAB2, DAP3, DARS1, DARS2, DAZAP1, DBI, DBT, DCAF1, DCAF13, DCAF7, DCAKD, DCLRE1A, DCP1A, DCTN1, DDB1, DDOST, DDX1, DDX10, DDX17, DDX18, DDX19A, DDX19B, DDX20, DDX21, DDX23, DDX24, DDX27, DDX31, DDX39A, DDX39B, DDX3X, DDX41, DDX42, DDX46, DDX47, DDX5, DDX50, DDX51, DDX52, DDX54, DDX55, DDX56, DDX6, DECR1, DECR2, DEK, DENR, DEPDC7, DERL2, DGAT1, DHCR24, DHFR, DHRS7B, DHX15, DHX16, DHX29, DHX30, DHX33, DHX36, DHX37, DHX38, DHX57, DHX8, DHX9, DIAPH1, DIAPH3, DICER1, DIDO1, DIMT1, DIS3, DKC1, DLAT, DLD, DMAP1, DNAJA1, DNAJA2, DNAJA3, DNAJB11, DNAJC10, DNAJC11, DNAJC13, DNAJC2, DNAJC21, DNAJC9, DNM1L, DNM2, DNMT1, DNTTIP1, DNTTIP2, DPM1, DPP3, DPY30, DPYSL2, DRG1, DRG2, DROSHA, DSG1, DSG2, DSP, DUT, DVL1, DVL2, DVL3, DYNC1H1, DYNC1I2, DYNC1LI1, DYNC1LI2, DYNLL1, DYNLL2, DYNLRB1, DYNLT1, EBNA1BP2, EBP, ECD, ECH1, ECHDC1, ECHS1, ECPAS, ECT2, EDC3, EDC4, EDF1, EED, EEF1A1, EEF1A2, EEF1B2, EEF1D, EEF1E1, EEF1G, EEF2, EFTUD2, EHMT1, EHMT2, EIF1, EIF1AX, EIF2A, EIF2AK2, EIF2B4, EIF2D, EIF2S1, EIF2S2, EIF2S3, EIF3A, EIF3B, EIF3C, EIF3D, EIF3E, EIF3F, EIF3G, EIF3H, EIF3I, EIF3J, EIF3K, EIF3L, EIF3M, EIF4A1, EIF4A2, EIF4A3, EIF4B, EIF4E, EIF4E2, EIF4ENIF1, EIF4G1, EIF4G2, EIF4G3, EIF4H, EIF5, EIF5A, EIF5B, EIF6, ELAC2, ELAVL1, ELL2, ELMO2, ELOA, ELOC, ELP1, EMC1, EMC7, EMD, EME1, EMG1, EMSY, ENO1, EP400, EPB41L2, EPC2, EPPK1, EPRS1, ERAL1, ERBIN, ERCC3, ERCC5, ERF, ERGIC2, ERH, ERICH1, ERLIN1, ERLIN2, ERP29, ESF1, ESPL1, ESS2, ESYT1, ESYT2, ETF1, ETFA, ETFB, EWSR1, EXOC4, EXOSC1, EXOSC10, EXOSC2, EXOSC3, EXOSC4, EXOSC5, EXOSC6, EXOSC7, EXOSC8, EXOSC9, EZR, FADS1, FAF2, FAM117B, FAM120A, FAM120C, FAM193A, FAM50A, FANCI, FAR1, FARP1, FARSA, FARSB, FASN, FASTKD2, FASTKD4, FASTKD5, FBL, FBN2, FBRS, FBRSL1, FBXO28, FDPS, FDXR, FEN1, FERMT2, FH, FIP1L1, FKBP15, FKBP3, FKBP4, FLAD1, FLII, FLNA, FLNB, FLOT1, FLOT2, FLYWCH1, FLYWCH2, FMR1, FOXP1, FOXP2, FOXP4, FOXRED1, FRG1, FRYL, FSCN1, FTSJ3, FUBP1, FUBP3, FUS, FXR1, FXR2, FYTTD1, G3BP1, G3BP2, G6PD, GADD45GIP1, GALK1, GALNT2, GANAB, GAPDH, GAPVD1, GAR1, GART, GATAD2A, GATAD2B, GCAT, GCDH, GCLM, GCN1, GDI2, GEMIN4, GEMIN5, GFM1, GFM2, GFPT1, GIGYF2, GKAP1, GLA, GLMN, GLS, GLT8D1, GLUD1, GLYR1, GMPPA, GMPS, GNAS, GNB1, GNL2, GNL3, GNL3L, GOLGA2, GOLGA3, GPALPP1, GPAT4, GPATCH1, GPATCH4, GPATCH8, GPBP1, GPI, GPKOW, GRPEL1, GRSF1, GRWD1, GSE1, GSK3A, GSK3B, GSPT1, GSTK1, GSTP1, GTF2E1, GTF2E2, GTF2F1, GTF2F2, GTF2H2C, GTF2H3, GTF2I, GTF3C1, GTF3C2, GTF3C3, GTF3C4, GTF3C5, GTPBP1, GTPBP4, GTPBP6, GTSE1, H1-10, H1-2, H1-4, H1-5, H2AC20, H2AC6, H2AX, H2AZ2, H2BC13, H2BC26, H3C15, H4C1, HACD3, HACL2, HADHA, HADHB, HARS1, HARS2, HAT1, HAUS8, HAX1, HBS1L, HCFC1, HDAC1, HDAC2, HDAC3, HDGF, HDGFL2, HDHD5, HDLBP, HEATR1, HELLS, HELZ, HEXIM1, HIGD1A, HINT1, HIP1R, HJURP, HK1, HK2, HLA-A, HLA-B, HLA-C, HLTF, HM13, HMGA1, HMGB1, HMGB2, HMGB3, HMGCS1, HMGXB4, HMMR, HNRNPA0, HNRNPA1, HNRNPA2B1, HNRNPA3, HNRNPAB, HNRNPC, HNRNPD, HNRNPDL, HNRNPF, HNRNPH1, HNRNPH2, HNRNPH3, HNRNPK, HNRNPL, HNRNPLL, HNRNPM, HNRNPR, HNRNPU, HNRNPUL1, HNRNPUL2, HP1BP3, HPDL, HSD17B10, HSD17B12, HSD17B4, HSDL1, HSDL2, HSP90AA1, HSP90AB1, HSP90B1, HSPA1B, HSPA4, HSPA5, HSPA8, HSPA9, HSPB1, HSPB8, HSPD1, HSPE1, HSPH1, HTATSF1, HUWE1, HYOU1, IARS1, IARS2, ICE2, IDH1, IDH2, IDH3A, IDH3B, IDH3G, IDI1, IFI16, IFRD2, IGBP1, IGF2BP1, IGF2BP2, IGF2BP3, IGF2R, IGHMBP2, IK, ILF2, ILF3, IMMT, IMP3, IMP4, IMPA1, IMPA2, IMPDH2, INCENP, INF2, ING3, INPPL1, INTS1, INTS12, INTS14, INTS3, INTS7, IPO11, IPO5, IPO7, IPO9, IQGAP1, ISY1, ITGB1, ITPR3, IWS1, JMJD1C, JPT1, JUNB, JUP, KANK1, KANK2, KARS1, KAT6A, KAT7, KDM1A, KDM3B, KDM5A, KHDRBS1, KHSRP, KIF11, KIF14, KIF1B, KIF1C, KIF20A, KIF21A, KIF22, KIF23, KIF2A, KIF2C, KIF4A, KIF5B, KIFBP, KIFC1, KMT2A, KMT5B, KNL1, KNOP1, KPNA1, KPNA2, KPNA3, KPNA6, KPNB1, KRI1, KRR1, KRT18, KTN1, L3MBTL2, LAMTOR5, LARP1, LARP1B, LARP4, LARP4B, LARP7, LARS1, LARS2, LAS1L, LASP1, LBR, LDHA, LDHB, LENG8, LEO1, LGALS1, LGALS3BP, LIG3, LIMA1, LIN54, LLPH, LMAN1, LMAN2, LMNA, LMNB1, LMNB2, LMO7, LONP1, LPL, LRIF1, LRPPRC, LRRC40, LRRC47, LRRC59, LRRFIP1, LRRIQ1, LRSAM1, LRWD1, LSG1, LSM14A, LSM14B, LSM2, LSM3, LSM4, LSM7, LSM8, LTN1, LTV1, LUC7L, LUC7L2, LUC7L3, LUZP1, LYAR, MACF1, MACROD1, MACROH2A1, MADD, MAFK, MAGEA1, MAGEB2, MAGED2, MAGOHB, MAGT1, MAK16, MAP1B, MAP2K2, MAP3K7, MAP4, MAP4K4, MAP7D3, MAPRE1, MAPRE2, MARCKS, MARK2, MAT2A, MATR3, MBD2, MBD3, MBNL1, MCCC1, MCCC2, MCM10, MCM2, MCM3, MCM3AP, MCM4, MCM5, MCM6, MCM7, MCMBP, MCRIP2, MCU, MDC1, MDH2, MDN1, MECOM, MECP2, MED1, MED12, MED16, MED23, MED26, MEN1, MEPCE, METAP2, MEX3A, MFAP1, MFF, MFN2, MGA, MIDEAS, MINK1, MIS18BP1, MISP, MKI67, MLF2, MLH1, MLLT3, MMS19, MMUT, MOB1A, MOGS, MORF4L1, MORF4L2, MOV10, MPHOSPH10, MPHOSPH8, MRE11, MRGBP, MRI1, MRPL1, MRPL12, MRPL13, MRPL15, MRPL16, MRPL17, MRPL2, MRPL20, MRPL21, MRPL22, MRPL24, MRPL27, MRPL28, MRPL3, MRPL37, MRPL38, MRPL39, MRPL4, MRPL41, MRPL44, MRPL48, MRPL49, MRPL50, MRPL58, MRPL9, MRPS10, MRPS14, MRPS18B, MRPS2, MRPS22, MRPS24, MRPS27, MRPS30, MRPS31, MRPS34, MRPS35, MRPS5, MRPS7, MRPS9, MRTO4, MSH2, MSH3, MSH6, MSN, MSTO1, MT-CO2, MTA1, MTA2, MTCH2, MTDH, MTF2, MTFP1, MTHFD1, MTHFD1L, MTO1, MTPAP, MTREX, MTRR, MTUS1, MUS81, MVB12A, MYBBP1A, MYH9, MYL12A, MYL6, MYO1B, MYO1C, MYO1E, MYO6, MYOF, MYPN, NAA10, NAB1, NACA, NAMPT, NAP1L1, NAP1L4, NARS1, NARS2, NASP, NAT10, NBN, NCAPD2, NCAPG, NCAPG2, NCAPH, NCBP1, NCBP2, NCBP3, NCLN, NCOA6, NCOR1, NCOR2, NDC1, NDUFA10, NDUFA13, NDUFA5, NDUFA6, NDUFA8, NDUFA9, NDUFS1, NDUFS2, NDUFS3, NDUFS7, NDUFV1, NEDD8, NEK9, NELFB, NELFE, NEMF, NES, NFAT5, NFIC, NFIX, NFS1, NFX1, NFXL1, NGDN, NHP2, NHS, NIBAN2, NID2, NIFK, NIP7, NIPBL, NKAP, NKRF, NKTR, NMD3, NME2, NMT1, NNT, NOC2L, NOC3L, NOC4L, NOL10, NOL11, NOL12, NOL6, NOL7, NOL8, NOL9, NOLC1, NOM1, NOMO1, NONO, NOP14, NOP16, NOP2, NOP53, NOP56, NOP58, NOSIP, NPEPPS, NPM1, NPM3, NRAS, NSA2, NSD1, NSD2, NSD3, NSDHL, NSF, NSRP1, NSUN2, NT5DC2, NUBP2, NUCLEOLIN, NUDC, NUDT21, NUFIP2, NUMA1, NUP107, NUP133, NUP153, NUP155, NUP160, NUP188, NUP205, NUP210, NUP214, NUP35, NUP42, NUP43, NUP50, NUP54, NUP62, NUP85, NUP88, NUP93, NUP98, NUSAP1, NVL, NXF1, OAT, OCRL, OGT, OPA1, ORC2, ORC3, OSBPL8, OSGEP, OTUB1, OTUD4, OXA1L, OXCT1, OXSR1, P4HA1, P4HA2, P4HB, PA2G4, PABPC1, PABPC4, PABPN1, PAF1, PAFAH1B3, PAICS, PAK1IP1, PAK2, PARK7, PARP1, PARVB, PATL1, PAXIP1, PBRM1, PC, PCBP1, PCBP2, PCCA, PCCB, PCF11, PCGF6, PCID2, PCK2, PCM1, PCMT1, PCNA, PCNP, PCOLCE, PCSK9, PDAP1, PDCD11, PDCD4, PDCD5, PDCD6, PDCD6IP, PDE3A, PDHA1, PDHB, PDHX, PDIA3, PDIA4, PDIA6, PDLIM5, PDLIM7, PDS5A, PDS5B, PEG10, PELO, PELP1, PES1, PEX14, PEX3, PFAS, PFDN2, PFDN5, PFKL, PFKM, PFKP, PFN1, PGAM1, PGAM5, PGD, PGK1, PGM2, PGM3, PGRMC1, PGRMC2, PHAX, PHB1, PHB2, PHC3, PHF14, PHF2, PHF21A, PHF23, PHF3, PHF6, PHF8, PHGDH, PHIP, PHLDA2, PHRF1, PIAS1, PICALM, PIGK, PIH1D1, PIK3C2A, PINX1, PIP5K1A, PKM, PKN1, PKN2, PKN3, PKP4, PLA2G4A, PLAA, PLD3, PLEC, PLEKHA2, PLEKHA5, PLIN3, PLK1, PLOD1, PLOD2, PLOD3, PLRG1, PLS3, PMPCA, PMPCB, PMS1, PNN, PNPLA6, POGZ, POLA1, POLD1, POLD2, POLD3, POLDIP2, POLDIP3, POLR1A, POLR1C, POLR1E, POLR1F, POLR1G, POLR2A, POLR2B, POLR2E, POLR2H, POLR3A, POLR3C, POLRMT, POM121, POM121C, PON2, POP1, POP4, POR, POT1, PPA1, PPAN, PPFIA1, PPIA, PPIB, PPIH, PPIL1, PPIL2, PPIL3, PPM1F, PPM1G, PPME1, PPP1CA, PPP1CB, PPP1CC, PPP1R10, PPP1R12A, PPP1R13L, PPP1R14B, PPP1R15B, PPP1R2B, PPP2R1A, PPP6C, PPP6R1, PPP6R3, PQBP1, PRCC, PRDX1, PRDX2, PRDX3, PRDX5, PRDX6, PRKACA, PRKAR2A, PRKCA, PRKCI, PRKCSH, PRKDC, PRKRA, PRMT1, PRMT5, PRORP, PRP4K, PRPF19, PRPF3, PRPF31, PRPF38A, PRPF4, PRPF40A, PRPF6, PRPF8, PRPS1, PRPS2, PRPSAP2, PRRC2A, PRRC2B, PRRC2C, PSAT1, PSIP1, PSMA4, PSMA7, PSMC1, PSMC2, PSMC3, PSMC4, PSMC5, PSMC6, PSMD1, PSMD11, PSMD12, PSMD13, PSMD14, PSMD2, PSMD3, PSMD4, PSMD7, PSME3, PSME3IP1, PSPC1, PTBP1, PTBP3, PTCD3, PTDSS1, PTDSS2, PTGES2, PTGR1, PTGR3, PTK2, PTPMT1, PTPN23, PTRH2, PUF60, PUM1, PUM2, PUM3, PURA, PURB, PUS1, PUS7, PWP1, PWP2, PYCR1, PYCR2, PYCR3, PYGB, PYGL, PYM1, QNG1, QPCTL, QRICH1, QSER1, QTRT2, RAB10, RAB11A, RAB14, RAB18, RAB1A, RAB1B, RAB21, RAB2A, RAB32, RAB34, RAB3GAP2, RAB5A, RAB5C, RAB6A, RAB7A, RAB8A, RAB9A, RABL6, RACGAP1, RACK1, RAD21, RAD50, RAD51, RAE1, RAI1, RALY, RAN, RANBP1, RANBP2, RANGAP1, RAP1B, RAP2C, RARS1, RARS2, RB1CC1, RBBP4, RBBP6, RBBP7, RBFOX2, RBIS, RBM10, RBM14, RBM15, RBM17, RBM19, RBM22, RBM25, RBM26, RBM27, RBM28, RBM3, RBM34, RBM39, RBM4, RBM41, RBM8A, RBMX, RBMX2, RBX1, RC3H1, RC3H2, RCC1, RCC1L, RCC2, RCL1, RCN1, RCN2, RCOR1, RDH11, RECQL, RER1, RERE, REXO4, RFC1, RFC2, RFC3, RFX5, RHEB, RHOA, RHOG, RHOT2, RIC8A, RICTOR, RIF1, RIMS1, RING1, RIOK1, RMP64, RNF168, RNF169, RNF20, RNF213, RNF216, RNF5, RNPS1, RO60, ROBO1, RP9, RPA1, RPAP3, RPF1, RPF2, RPL10, RPL10A, RPL11, RPL12, RPL13, RPL13A, RPL14, RPL15, RPL17, RPL18, RPL18A, RPL19, RPL21, RPL22, RPL23, RPL23A, RPL24, RPL26L1, RPL27, RPL27A, RPL28, RPL29, RPL3, RPL30, RPL31, RPL34, RPL35, RPL35A, RPL36, RPL36AL, RPL38, RPL4, RPL5, RPL6, RPL7, RPL7A, RPL7L1, RPL8, RPL9, RPLP0, RPLP2, RPN1, RPN2, RPP25, RPP30, RPP38, RPP40, RPRD2, RPS10, RPS11, RPS12, RPS13, RPS14, RPS15, RPS15A, RPS16, RPS17, RPS18, RPS19, RPS2, RPS20, RPS21, RPS23, RPS24, RPS25, RPS26, RPS27, RPS27L, RPS28, RPS3, RPS3A, RPS4X, RPS5, RPS6, RPS6KA3, RPS7, RPS8, RPS9, RPSA, RPUSD3, RRAS2, RRBP1, RREB1, RRM1, RRP1, RRP12, RRP15, RRP1B, RRP7A, RRP8, RRP9, RRS1, RSBN1L, RSF1, RSL1D1, RSL24D1, RTCB, RTF1, RTN4, RTRAF, RUNX3, RUVBL1, RUVBL2, SACK1D, SACK1H, SAE1, SAFB, SAFB2, SAMD1, SAP30BP, SAR1A, SARNP, SART1, SART3, SAV1, SBDS, SBNO1, SCAF11, SCAMP2, SCAMP3, SCCPDH, SCD, SCFD1, SCO1, SCRIB, SCYL1, SDAD1, SDF2, SDHA, SEC11A, SEC16A, SEC22B, SEC23A, SEC23B, SEC24A, SEC24C, SEC61A1, SEC63, SECISBP2, SECISBP2L, SELENOI, SENP1, SENP3, SENP5, SERBP1, SERPINH1, SET, SETD1A, SETD2, SETX, SF1, SF3A1, SF3A2, SF3A3, SF3B1, SF3B2, SF3B3, SF3B4, SF3B5, SF3B6, SFPQ, SFXN1, SFXN3, SFXN4, SGO2, SH2D4A, SH3PXD2B, SHC1, SHMT2, SHOC2, SHTN1, SIN3A, SKIC8, SKP1, SKP2, SLAIN2, SLC12A7, SLC16A1, SLC16A3, SLC1A5, SLC25A1, SLC25A10, SLC25A11, SLC25A13, SLC25A17, SLC25A21, SLC25A22, SLC25A24, SLC25A29, SLC25A3, SLC25A4, SLC25A5, SLC25A6, SLC27A4, SLC2A1, SLC35B2, SLC35E1, SLC38A2, SLC3A2, SLC7A5, SLC7A6, SLIRP, SLK, SLTM, SLU7, SLX4, SMAP2, SMARCA1, SMARCA4, SMARCA5, SMARCAD1, SMARCB1, SMARCC1, SMARCC2, SMARCD2, SMARCD3, SMARCE1, SMC1A, SMC2, SMC3, SMC4, SMC5, SMCHD1, SMG8, SMG9, SMN1, SMPD4, SNCA, SND1, SNIP1, SNRNP200, SNRNP40, SNRNP70, SNRPA, SNRPA1, SNRPB2, SNRPD1, SNRPD2, SNRPN, SNU13, SNW1, SOAT1, SON, SP1, SP2, SP3, SPAG5, SPAG9, SPART, SPATA2, SPATS2, SPATS2L, SPEN, SPR, SPTAN1, SPTBN1, SPTLC1, SPTY2D1, SQSTM1, SREK1, SRFBP1, SRP14, SRP54, SRP68, SRP72, SRP9, SRPK1, SRPK2, SRPRA, SRPRB, SRRM1, SRRM2, SRRT, SRSF1, SRSF10, SRSF11, SRSF2, SRSF3, SRSF5, SRSF6, SRSF7, SRSF9, SSB, SSBP1, SSR1, SSR4, SSRP1, ST13, STAG2, STAT1, STAT3, STAU1, STAU2, STEEP1, STIM1, STIM2, STIP1, STK26, STK3, STMN1, STOM, STOML2, STRAP, STRBP, STT3A, STT3B, STXBP1, STXBP2, SUB1, SUCLA2, SUCLG1, SUGP2, SUGT1, SUMO1, SUN1, SUPT16H, SUPT5H, SUPT6H, SURF4, SURF6, SUZ12, SWAP70, SYF2, SYMPK, SYNCRIP, SYNJ2, SYNM, SYNRG, SYTL4, TAB2, TACC1, TACC2, TAF15, TAF3, TAF4, TAF5, TAF7, TAGLN2, TAMM41, TANC1, TAP1, TARBP2, TARDBP, TARS1, TASOR, TASOR2, TBCA, TBL2, TBL3, TCERG1, TCF12, TCF20, TCOF1, TCP1, TDP2, TDRD3, TECR, TERF1, TERF2, TERF2IP, TEX10, TF, TFB1M, TFB2M, TFIP11, TFRC, THOC2, THRAP3, TIMM17A, TIMM21, TIMM23, TIMM29, TIMM44, TIMM50, TINF2, TJP1, TKT, TLN1, TM9SF2, TMED10, TMED2, TMED4, TMED5, TMED9, TMEM115, TMEM126A, TMEM126B, TMEM131, TMEM165, TMEM209, TMEM237, TMEM33, TMPO, TMSB10, TMSB4X, TNK1, TNPO1, TNPO3, TNRC6A, TNRC6B, TNS3, TOE1, TOMM22, TOMM40, TONSL, TOP1, TOP2A, TOP2B, TOP3B, TOPBP1, TOR1AIP1, TOR1AIP2, TOX4, TP53BP1, TP53RK, TPD52, TPM4, TPR, TPX2, TRA2A, TRA2B, TRABD, TRAP1, TRIM25, TRIM26, TRIM28, TRIO, TRIP12, TRIP13, TRIP4, TRIP6, TRMT1, TRMT10C, TRMT1L, TRMT5, TRMT6, TRNT1, TSFM, TSLIG3A, TSLIG3B, TSR1, TTC1, TTC17, TTF1, TTF2, TTK, TTLL12, TUBA1B, TUBA4A, TUBB, TUBB3, TUBB4B, TUBB6, TUBG1, TUBGCP2, TUBGCP3, TUFM, TUT4, TUT7, TWF1, TWF2, TXLNA, TXLNG, TXN, TXNL1, TYMS, U2AF1, U2AF2, U2SURP, UBA1, UBA2, UBA52, UBAC2, UBAP2, UBAP2L, UBE2I, UBE2L3, UBE2N, UBE2O, UBE2S, UBE3C, UBR4, UBR5, UBTF, UBXN1, UFL1, UFM1, UGDH, UGGT1, UHRF1, UIMC1, UNC45A, UPF1, UPF3B, UQCRC1, UQCRC2, UQCRFS1, UQCRQ, URB1, URB2, USO1, USP1, USP10, USP14, USP16, USP19, USP34, USP36, USP39, USP42, USP5, USP7, USP9X, UTP11, UTP14A, UTP15, UTP18, UTP20, UTP25, UTP3, UTP4, UTP6, VANGL1, VAPA, VAPB, VARS1, VASP, VAT1, VCL, VCP, VDAC1, VDAC2, VDAC3, VGLL3, VIM, VIPAS39, VIRMA, VPS26A, VPS35, VPS51, VPS52, VRK1, WAPL, WARS1, WASHC4, WASL, WBP11, WDHD1, WDR1, WDR12, WDR18, WDR3, WDR33, WDR36, WDR43, WDR46, WDR5, WDR6, WDR70, WDR74, WDR75, WDR76, WDR77, WDR82, WDR83, WIPF1, WIZ, WNK1, XAB2, XIAP, XPC, XPO1, XPOT, XRCC1, XRCC5, XRCC6, XRN1, XRN2, YAF2, YAP1, YARS1, YARS2, YBX1, YBX3, YIF1A, YIPF5, YLPM1, YME1L1, YTHDC1, YTHDC2, YTHDF1, YTHDF2, YTHDF3, YWHAB, YWHAE, YWHAG, YWHAH, YWHAQ, YWHAZ, YY1, YY1AP1, ZBTB10, ZBTB11, ZBTB21, ZBTB33, ZC3H11A, ZC3H14, ZC3H15, ZC3H18, ZC3H3, ZC3H4, ZC3H7A, ZC3HAV1, ZC3HC1, ZCCHC17, ZCCHC3, ZCCHC7, ZDBF2, ZFC3H1, ZFHX3, ZFP91, ZFR, ZFYVE16, ZMAT2, ZMPSTE24, ZMYM3, ZMYM4, ZNF106, ZNF148, ZNF207, ZNF24, ZNF280C, ZNF280D, ZNF281, ZNF326, ZNF384, ZNF451, ZNF462, ZNF512, ZNF512B, ZNF592, ZNF598, ZNF609, ZNF622, ZNF629, ZNF638, ZNF644, ZNF687, ZNF8, ZNF800, ZRANB2, ZSWIM8, ZYX
